Source: Rummagene, which extracts columns of genes from supplementary tables. Genes are given as human symbols even where the study used another organism, and not in the table's order.

Genes (10): CD14 CD209 CD80 CD86 IL10 LILRB1 LILRB2 LILRB3 MRC1 PTPRC
Column: ADVS-13-e74889-s001.pdf-10-Antibody

Genes (9): ATP5PB CD68 COX4I1 FASN LILRB3 NDUFB8 PECAM1 SDHA UQCRC2
Column: ADVS-13-e74889-s001.pdf-11-Antibody

Paper: PMC13587929
